Paper: PMC11783315
Source: Rummagene, which extracts columns of genes from supplementary tables. Genes are given as human symbols even where the study used another organism, and not in the table's order.

Column: oyae206_suppl_supplementary_material.docx-0-Mutation_3
Genes (32): AR, ATM, ATR, ATRX, AXL, BAP1, BRAF, BRCA1, BRCA2, CBL, CCND1, CCND2, CCNE1, CDK12, CDK4, CDK6, CDKN1B, CDKN2A, CDKN2B, CHEK2, CREBBP, EGFR, ERBB2, ERBB3, ERCC2, ESR1, FANCD2, FGF3, FLT3, PIK3CA, PTEN, RAD51C

Column: oyae206_suppl_supplementary_material.docx-0-Mutation_5
Genes (23): AKT1, ARID1A, ATM, FBXW7, FGFR3, KRAS, MDM2, MET, MSH6, MTOR, MYC, MYD88, NBN, NF1, NF2, NFE2L2, NTRK1, NTRK3, PDGFRA, PDGFRB, PIK3CA, PTEN, RAD50
